Source: Rummagene, which extracts columns of genes from supplementary tables. Genes are given as human symbols even where the study used another organism, and not in the table's order.

Genes (13): NF1 IDH2 RUNX1 MPL TET2 SF3B1 CBL DNMT3A STAG2 TP53 ASXL1 U2AF1 SRSF2
Column: BLOODA_ADV-2024-014984-mmc1.pdf-0-Gene_mut1

Paper: PMC11814519
